Source: Rummagene, which extracts columns of genes from supplementary tables. Genes are given as human symbols even where the study used another organism, and not in the table's order.

Genes (7): ACTB ANXA2 DCD DDX5 DSG1 EEF1A1 EEF1G
Column: 43556_2024_189_MOESM1_ESM.pdf-2-Unnamed_0

Genes (7): ANXA2 DDX5 ENO1 NONO NPM1 SRSF3 SRSF6
Column: 43556_2024_189_MOESM1_ESM.pdf-3-Gene_Name

Genes (10): AGO2 DDX5 DGCR8 GAPDH LYPD3 METTL3 NONO NPM1 SRSF3 SRSF6
Column: 43556_2024_189_MOESM1_ESM.pdf-4-Antibodies

Paper: PMC11250566
